Gene lists read by software from the paper's tables and supplementary files (Rummagene). Names were converted to human gene symbols, whatever the organism studied; row order is not kept.

Genes (13): AQP1 AQP10 AQP11 AQP12A AQP2 AQP3 AQP4 AQP5 AQP6 AQP7 AQP8 AQP9 MIP
Column: eajm-55-s1-S106.nxml-Table_1-Types

Paper: PMC11075024
